Paper: PMC12143341 (part 2 of 8)
Gene lists read by software from the paper's tables and supplementary files (Rummagene). Names were converted to human gene symbols, whatever the organism studied; row order is not kept.

Column: mmc3.xlsx-1_Tumor_-_Cluster_Markers-Unnamed_34
Genes (685): DGKZ, DAXX, ASPH, CD8A, LSP1, VNN2, ZNF441, ZNF276, PYHIN1, PPP2R2B, DGKH, KLRC3, MLH3, HLA-DRB1, LYAR, APOBEC3D, IL2RG, MYL12A, UBE2L6, ZNF79, PDLIM2, WAS, CHST12, LPAR5, OGG1, TNFSF4, GZMM, NUCB2, TEP1, PIF1, XRCC1, DTHD1, TTC38, PMS1, ARV1, SLC2A8, RGS9, OSGEPL1, ANXA2R, HLA-DPB1, CLEC12A, MRPS14, GPD2, ZNF7, PFN1, MPP1, GPR141, ZNF821, TRAPPC1, IFIT1, PRR4, NXPH4, RASSF7, EPN2, MSC, SIRPG, GZMA, IL32, FBXO6, RNF214, ANTKMT, SMIM43, TTC39B, SPNS3, CFD, DNASE1, IL15RA, CCDC146, CCR1, LCP2, ERCC4, IL15, ZNF775, JAKMIP2, GIN1, L3HYPDH, BTN3A1, ITM2C, KLRG1, SIDT1, FGR, CTSD, LANCL1, RGS3, HDDC3, AMN1, ADRB2, CCR5, ZNF428, RSBN1L, FERMT3, ENG, GIMAP4, GBP1, TBC1D10C, SYNE1, SMUG1, GIMAP6, IFNL1, ORMDL2, CD8B, RASSF4, MVB12B, SH2D3C, SPSB2, ZNF683, NOD2, SLC25A42, NHLRC3, LYST, SPARC, APOBEC3F, COPS7A, PLAAT4, MAP3K6, MBD5, DLG3, MCOLN2, BCAS4, ITGAL, DRAP1, GZMK, ZNF512, DGKQ, PVRIG, PPP1R18, BTN3A2, ASB2, PYCARD, FAM228B, GGPS1, HECTD2, RWDD2B, RESF1, SPRY2, CLN3, GAS7, MTMR8, ZNF816, TEFM, TMEM175, SMAGP, SLAMF8, FBXO2, RNASEL, TIMM17B, HLA-F, SMIM11, MYO1G, ZNF585B, MED11, FASLG, ZNF790, NIF3L1, TFB1M, MRPL39, DKK3, PMCH, VEGFB, MUS81, ITGA1, KCTD18, ZBTB37, TAB1, ALKBH6, AIF1, CLIC3, ATP9A, HLA-DMA, DZIP3, LRIG2, SLC46A3, PTMS, NFYB, ZNF75A, ZNF234, CD3D, KIAA0825, TSPAN32, YPEL1, C5, ST8SIA1, NAGLU, COL1A2, LIMK1, MMAA, HEG1, PLEK, ZNF397, SHROOM3, SLC16A11, ZNF652, ADGRG5, LIPC, THAP8, CTSC, IL16, EPS8L2, GIMAP7, PTK7, SLAMF6, TMEM168, PTGR3, LGR6, PRF1, MCTP2, GLIPR2, PLAAT3, SLC25A35, TRPV2, ZCCHC18, GSTP1, ZNF22, GRAP2, CDPF1, C12orf75, TTC24, NMRAL1, GEMIN7, AGK, SLC2A6, TMEM171, COL1A1, SH3BP1, OMA1, PPP1R14B, ARHGEF9, KLRC4, KLHDC4, GALK1, PDGFD, SASH3, USP28, TSEN54, SYNJ2BP, ACBD4, SLF1, TMEM42, RASGEF1A, GBP3, CHI3L2, PTPRN2, HVCN1, PTRH1, ZFP14, ADAM28, TPRG1, MMP23B, PON3, ARMC2, NUDT22, ZNF718, SYNC, HENMT1, TREX1, PILRB, C1RL, FAIM, UQCC6, NLRC5, ZNF678, RTP5, ZNF808, JAKMIP1, APOBEC3G, TTN, MRI1, FCRL6, STYK1, PSMB8, GIMAP2, MOXD1, PLEKHF1, ZBED5, IFITM3, CAP1, RINL, B3GAT1, ST8SIA4, NT5C, LY6E, COL6A3, HLA-DQB2, COQ5, XCL2, VPS72, PARP15, NMUR1, APOL2, GFOD1, ATG7, TTC16, HLA-DRB5, SMPD3, CD200R1, ADAT1, STYXL1, ZBTB14, PARL, RAMP1, OXLD1, PACSIN1, FXYD6, DENND2D, XCL1, HPS3, PSMB9, MBNL3, ACTB, PSAT1, THEM6, CDKL1, ERICH1, IFT25, ERMP1, PON2, GYG1, CTSW, VANGL1, FANCF, IFI35, FAM8A1, STAMBPL1, SLC33A1, SERP2, ADHFE1, SRFBP1, CD3G, ZNF302, SLC35B2, SCRN3, C11orf68, OASL, PSME2, TRAFD1, RNF157, LY9, FAM78A, RAB1B, TNFRSF1A, B3GALT4, RAC2, PARVG, TIMD4, FBXO44, SULT1A1, FXYD2, PSME1, SMARCD3, HSPA6, ZNF526, RNASE6, MATK, RNF135, WIPI1, ATP1A3, ARHGAP30, PSD4, PEX11B, C11orf21, PXMP4, RAB29, CYRIA, ABCD2, MT1F, COA5, ZNF480, GAB3, CST7, HLA-DRA, ZNF493, ZNF780B, HACD4, CORO1A, RASA1, LIPT1, IRF3, PLXDC1, PAFAH2, ZNF766, KLRD1, MS4A6A, TRMT13, CRTAM, SFMBT2, TBCD, PAQR8, AGTRAP, ABI3, FN1, CCDC71, CMC1, ZNF226, MS4A1, SAMD9L, GIMAP1, HMG20A, NKG7, CPNE7, HLA-DQA2, TRAF3IP3, SLC27A3, FCRL3, SHISA5, TC2N, POLD4, PXYLP1, ARPC5L, AOAH, PSMB10, EIF4EBP1, CISD1, JAM2, HDDC2, METTL23, NAPEPLD, PTPN6, LLGL2, KIR2DL3, L1CAM, ZNF445, PIGC, CD81, CD84, VILL, KRT8, PRR5L, IGFBP2, AKAP7, MITD1, POLM, SNX18, DTX3, SUPT3H, CCDC141, KLRK1, SLC16A13, CRIM1, CISH, PTPN4, IVD, PPDPF, JMJD4, S100PBP, NUP43, TPST2, DUSP23, METTL18, HLA-DQA1, EEF2KMT, CD99, STAG3, ADGRG1, ZNF671, TRMT10B, ZNF544, FCRLB, PDE4DIP, ECI2, EXOSC9, STARD9, PLCG1, HLA-G, RGL2, HLA-DMB, MR1, ZNF3, LAG3, ZNF846, BLVRA, TSC22D1, HEMK1, RCAN2, SLC2A4RG, CD27, PPP1CA, REC8, QPRT, DPF3, CIITA, MRPL23, GIMAP5, ISCA2, APOL1, ZBP1, LIMD2, FANCA, GTSF1, UBASH3A, APMAP, NR5A2, MYO1F, BCDIN3D, SH3BGRL3, TOX, CD74, BIN1, ZNF700, ZNF606, ADAMTS6, ZFP64, SNTB1, ETV1, C1orf21, KNOP1, USP24, TNFSF9, IKZF3, PIK3AP1, DAB2IP, PRIMPOL, CHRNB1, FCGR3A, ZNF594, IFIT3, APOBEC3H, PRSS23, PATL2, HMGCL, IFI27L2, ZNF429, HCST, WDSUB1, HLTF, CDKN2A, SLAMF7, KIAA1671, ZMYM1, MAP2K6, OAS2, PTPRF, APOBEC3C, ZNF253, RBCK1, TRIM73, IL9R, PARP10, SHFL, SCCPDH, ZNF605, ITGB2, RBM43, SCD5, HLA-DQB1, MED7, GPR68, SLC25A45, GZMB, HAGHL, GIMAP8, RTP4, POLR2G, P2RY11, NCR1, IFNG, SEMA4A, CCRL2, WWC3, SLC15A4, CEP250, PLEKHO2, ITGB7, PLCH2, ANXA6, CD38, CD244, CYTH4, CABIN1, TRIB3, ZNF780A, ZNF649, ACTA2, ZNF248, PIGM, BTN3A3, SLFN12L, TMEM229B, ANKAR, SAMD10, NHLRC2, ZNF691, MTERF1, PLCG2, ZFYVE21, DYRK2, SLFN5, CD3E, RAB24, ARHGAP25, AFAP1L2, ZKSCAN4, CCDC152, COL3A1, CD63, GLDC, CCR2, TTC13, TIPE2, MAPK13, EOMES, NELFCD, PSTPIP1, IRF2, HOPX, GZMH, PTPRCAP, ARPC1A, NUP107, VPS25, VCAM1, BBS4, CENPE, GNGT2, NIPSNAP3A, ING4, RNF167, CAPN12, LBHD1, EPHA1, SIT1, MTHFR, C5orf63, KSR2, TP53I11, ANKS3, CDHR1, MTRES1, SNAP47, NDUFB3, EVL, HMOX1, DCLRE1C, TUBG2, ZNF322, CARF, CD160, LCK, HAVCR2, TTLL1, F2R, RGL4, SH3BP2, ZNF880, DHX58, SNAPC5, PARP3, BCL2L1, RSAD2, GNB4, ZYX, PAQR6, FRMD4A, GPX7, PTGDR, PCED1B, TARBP1, HLA-DOA, SNUPN, PIN4, TNIP3, RAB37, CHN2, SMAD5, GPR174, CXCR3, TRIM5, PDZD11, TMEM186, IDH2, TPM1, PDLIM1, PMS2, SETBP1, CLIC1, IGFBP7, SAMD3, FAM3C, CETN3, MRPS18B, ORC5, THEMIS, TRIM21, SEMA7A, HLA-DPA1, ACOT4

Column: mmc3.xlsx-1_Tumor_-_Cluster_Markers-Unnamed_42
Genes (329): NUAK2, ARHGAP5, TRMT13, LDOC1, TSPAN15, NOG, ACVR2A, TMEM106B, KLF2, COL3A1, HSBP1L1, RNF144A, CFH, RARG, PCSK5, GREM2, S1PR1, APP, NSG1, FXYD5, TMEM45B, ZNF862, TPT1, IFIT2, IL4I1, AP3M2, S100A16, LMO7, RAB25, METTL18, EPHX1, FXYD7, ISYNA1, TM4SF1, AK5, FN1, DPH5, LIPT1, CXCL14, PABPC1, ALKBH2, PLEKHB1, TMEM204, GIMAP4, SSBP2, AIF1, BCAM, GIMAP1, FBLN7, CFP, ANK3, AQP3, LTF, MORC2, GRAP, PI16, FLT3LG, METAP1D, DOCK9, GPA33, IFIT3, SPINT2, EFHD1, ZNF90, EPCAM, TNFAIP8, MYC, CRIP2, RORC, ZNF208, ZFTRAF1, IL16, IL7R, MGP, TJP3, USP46, ARHGAP15, KRT8, TSPAN18, CHD7, MICU3, SERINC5, TPM2, EIF2S3, CRABP2, PLAG1, PRKCA, ZNF33B, MYL9, NUPR1, ICAM2, PDE8A, IFITM3, TMOD2, TAF4B, FXYD1, ZNF302, CYB561, ARRDC2, CYSLTR1, MAL, LGALS3BP, CDK5R1, COL18A1, FHIT, TIMP3, CLMB, GIMAP5, CALD1, TTC9, EEF1A1, TAGLN, KCNQ1, TPM1, RAB13, DSP, CEP68, PTGER2, SMDT1, UBE2E2, SPP1, COL1A1, NBPF1, VSIG1, HRH2, FHL1, COL6A1, IFITM1, GPR160, COL1A2, KRTCAP3, DENND5A, SUSD4, SLC44A1, RGMB, LDLRAP1, KRT18, CYB561D1, SELL, STMN3, RASGRF2, FXN, TFB1M, NCF1, LYPD3, SLCO3A1, SH3YL1, SNN, IFI44L, SH2D3A, OSBPL1A, GIMAP2, ABLIM1, CNN3, TRIM47, ITGA6, RIMKLB, OLFM2, SCML1, LTB, NOSIP, ST6GALNAC1, LDHB, PPP1R3E, GCSAM, TRIM73, ZNF181, TMEM123, CASP10, CST3, DPEP2, TCF7, SORBS3, ATM, ATG9B, NDRG2, S100A11, GABBR1, LIMS2, GCNT4, NACA, SNED1, THRA, RIC3, FAM117B, EIF3E, ANKRD55, CKAP4, SERPINB6, PLAC8, HEMK2, RAP1GAP2, FBLN5, PLA2G12A, CMTM8, FRY, HPCAL4, DENND2D, ADPRM, IGFBP7, CISH, DHRS3, TMIGD2, ALPK1, SLC22A17, NME4, TIPE2, VIPR1, AFF3, SMIM14, PCSK1N, PAQR8, TMEM63A, GGPS1, BEX2, ZNF677, NT5E, SESN3, PIGM, TACSTD2, IFT38, SLC2A11, EMP2, H1-0, PTK2, WDR89, DGKA, C1orf162, TNFSF13B, ZMAT1, HOOK1, A2M, TRMT10B, GNAQ, CLDN3, GIMAP7, LEF1, PFN2, SORL1, CDC25B, DENND11, IFNGR2, STK38, RALGPS2, ZSCAN18, PASK, SPINK2, KLF3, TRABD2A, AEBP1, IL6R, SVIL, MRI1, TPBG, FAM153A, ST6GAL1, SAMD12, PXN, CCR7, SLC40A1, TC2N, RNF130, BACH2, LAIR1, SPARC, TRAF3IP3, RASGRP2, ADIRF, NBEAL1, BBS2, DPP4, UBXN11, THEM4, EIF4EBP3, WNT7A, TSGA10, TXK, PLEKHG3, TFAP4, ZNF397, EEF1B2, TNK1, SLC12A7, ZBTB18, ACTN1, IL23A, MGST1, EDA, MDK, AIG1, PPFIBP2, RCBTB2, IL18BP, CCR2, TESPA1, CD248, S100B, CFAP36, CD40LG, S100A13, COL6A2, ANXA2R, TLE5, SLC8B1, TIMP1, GIMAP8, GIMAP6, ZNF439, TRADD, ZFP14, RLN1, SH3BP5, C6, SBF2, NR3C2, NAT9, LPAR6, F2RL1, EMP3, TNFRSF25, ADD3, IL2, CTSL, BGN, KNOP1, IMMP2L, TCEA3, KRT7, IGF1R

Column: mmc3.xlsx-1_Tumor_-_Cluster_Markers-Unnamed_50
Genes (494): GZMB, PDE3B, UBAP2, TUBB2A, ETF1, HIPK1, LTC4S, CYP2F1, RELL1, PACSIN2, TNFRSF12A, CSRNP1, IER5L, CHST12, SRGN, GNLY, ISG20, TMEM200A, KLRC3, ADNP2, BCL2L11, ATP10D, ARG2, PTPRCAP, METTL9, ETV1, TRIP6, DAPK2, POLR3E, LEPROTL1, ANKRD9, SYTL2, CDC14A, RBM12, LDHA, GNAO1, PLEKHM1, PPP1R15A, CD244, ABLIM1, KLRD1, NBPF3, GALNT11, CAMK4, G3BP2, ABCA2, SPINK2, NCR1, NSMF, GALNT2, GNG2, DDX24, GZF1, SLA2, CYP4F22, NASP, YBX3, PRKAR2A, SCML4, TBCD, THBS1, TNFRSF1B, GPD1L, SRGAP3, SPAG4, IGFBP3, MRPL1, EZR, SEPTIN11, B4GALT5, ADAMTS17, MSC, RIN3, HOPX, WDR47, SLCO4A1, S100A6, PAF1, KLF6, NELL2, FSD1, CD96, CARS1, JUN, RBPJ, DRC8, HOMER1, METRNL, ADGRE5, SIK1, GFPT2, GSPT1, SIK2, IDS, TSPYL2, PTCH2, CD69, CD52, JUND, DHX36, CPD, BRD9, SNAI3, RGS1, DNAI7, MAFF, ATG16L1, CFAP96, HNRNPUL1, PNRC1, POLR1E, PARD6G, CRY1, JAML, CEBPD, FAM177A1, ZFP36L2, ARHGEF7, TOB1, TOMM5, OGFRL1, AKNA, TMX4, CHRNA1, PER1, GALNT3, FKBP5, MON1A, PELO, ATP1B1, PGK1, KLF11, PRR5, SRSF2, KCNK5, CLIC3, CD226, IVNS1ABP, CSRNP2, ZBTB1, CEBPB, NUGGC, CD7, ALOX5AP, NMUR1, PPP1R16B, PDCD1, DAB2IP, TMIGD2, CD99, ATL2, JAM3, CCNH, NUDT19, KLRC4, DUSP1, AUTS2, UAP1, BIK, CHST10, TP53INP2, ZNF683, HIP1, CD8B, DUSP10, SLC25A15, ATP8A1, FXYD2, MYO1E, RELT, KIR2DL4, GPN1, XCL2, HERPUD1, RARA, ADGRG5, IL2, RFX1, PLAAT2, MMD, AGO2, KCTD9, SAMSN1, JMJD6, CLNK, SLC5A6, SLC1A5, RHOB, TNFAIP3, RGS9, HLA-DRB1, FOS, LATS2, WDR86, GCHFR, MSL2, FAM222A, ABCB1, MVB12B, GZMM, RABAC1, STYK1, PERP, HIC1, BRMS1L, GZMH, IL21R, TTC24, PDE4D, PGLYRP2, GZMA, POLR2A, KIF21A, IGFBP6, TMF1, DSTN, KLRC2, MNAT1, HERPUD2, CD9, PTPN22, CAPN12, GALC, PSME4, MGLL, TGIF2, ITGA1, NR4A3, ATP7A, GRAMD1B, SLC7A5, CTU2, ANKRD28, RCOR1, CXCR4, STX3, AKAP5, GALNT6, ZNF250, GPR65, CRTAM, CLIC5, KRT86, NKG7, SYTL3, SKI, MCL1, CRACR2A, RRAS2, GPR25, SARAF, CRACDL, IQGAP1, ANKRD13C, TPD52, ARHGAP9, GOLIM4, YPEL5, MIMS1, CCDC184, NKAP, PPP1CB, PMEPA1, BAIAP2, YPEL1, GTF3C1, SCUBE1, ABCG1, ATP8B4, ARL4A, GPR34, NAA50, AGPAT5, PDCD4, GLIPR1, RTP5, SPRY1, SYNGR1, PIK3AP1, ITGB7, DBN1, IL18RAP, ZNF609, IFNG, GABARAPL1, CMIP, PTGER4, LGALS3, IFITM10, CARD19, ELOVL6, CDK17, QTMAN, TXLNG, EHD1, BIRC2, ABTB2, CNOT6L, MATK, ZRANB1, GAL3ST2, CLEC2B, PHF20, ATF3, KIF5C, VIM, HLA-DQA1, MVD, RXRA, JMY, TUBB4B, NBL1, LPIN1, REG4, NGFR, GFI1, AZIN2, MAP9, GLUL, SEMA7A, DOCK5, GPR171, CD101, C16orf54, CREM, FOSL2, PWWP2B, C7, LYN, PDZD8, SEC14L1, SPATA2L, ATP10A, SLC25A4, ETS2, NR3C1, AVPI1, TGFBR3L, SLC12A2, TGFB1, MCM6, HPGD, PARP8, ABL1, FKBP11, CD160, RUNX2, CSNK1D, AKAP13, DDX47, XCL1, KLRC1, HSPA9, THEMIS, POMGNT2, RASD1, SYAP1, HSPA5, KATNAL1, TNS3, LPAR2, GPR35, ACSS1, KIF9, PBX4, MYO7A, SKIL, MYH9, MYADM, STK17B, KIR3DL1, CD248, ITM2C, SLC16A3, SPON2, BHLHE40, VCAM1, TRPM2, STX1A, NUP98, SPNS3, AOAH, CASS4, LAG3, CHN1, CD55, PRF1, TBC1D25, LDLRAD4, GSTM4, CYP51A1, CTSW, CITED2, RRP12, BRD2, C17orf107, OAT, CBLB, DUSP4, TARS3, GFOD1, SRRT, TPPP, EMB, STAT4, ELL2, PFKFB3, S100A4, SLC10A3, EVA1C, CEBPZ, ITGAE, MXRA7, CAPG, CHN2, FOSB, IL9R, ZEB2, DGKD, VPS37B, SYNJ2, UBC, ZFP36, SNTB2, TSC22D3, ARF6, NFIL3, TSPAN32, PPP3CA, SLC2A1, ARL4C, RUNX3, REL, RANBP2, CTH, CXCL16, JOSD1, MLF1, ISCA1, TLE1, ABHD15, CHRNE, KLRK1, PLEKHA2, OXNAD1, GFPT1, RNF125, APBA2, SPTY2D1, PLXND1, SSH1, ST3GAL1, PDE4A, BTG1, CD63, FCRL6, CRIP1, CD53, MAPRE2, H4C11, SLC38A1, CXCR6, ZBED4, ODC1, FYN, PTP4A1, IRF4, ACTN4, KIAA0513, TMEM71, COLGALT2, TBCC, FBXO10, BRD1, APOBR, ATP1B3, KIF13B, MAP1A, TUBA1A, ID2, TUBA4A, PDCL3, AKAP1, NIBAN1, TSEN54, CD8A, USP11, KLHL6, ANXA1, ZNF66, SLC25A30, MGAT4A, PLXDC1, AGAP2

Column: mmc3.xlsx-1_Tumor_-_Cluster_Markers-Unnamed_58
Genes (482): CHORDC1, SLC20A1, SACK1D, WNT1, HES4, CCL20, ING1, PLAUR, FNIP1, SLC49A4, NRIP3, MICA, EMILIN2, HSPA1L, PPP1R2, ANKRD42, IFRD1, CNNM2, CTNNAL1, HIBCH, DPP4, CFAP96, MAMSTR, CD83, SLC4A10, HSPA4, WWTR1, FOSB, DUSP3, UBC, NOD2, RRAD, DOK2, TUBA1A, ZC3H12A, MBOAT7, SORBS3, RASGRP3, GZMA, HSPA1A, EFNB1, RGS16, LRIF1, XCL2, RGS2, PRRG4, ACHE, GFM2, CLIC5, TNFAIP8, TBC1D31, EFNB2, CRY1, CLIC3, ANXA1, RUFY3, EIF2AK3, PPAT, ABHD3, ICAM1, TWSG1, CCDC117, ZFAND2A, MCOLN2, KCNH4, HSP90AB1, ACTRT3, PTPRK, DDAH2, IER5, ZNF703, TUFT1, CBR1, SEMA7A, MXD1, DDIT4L, H2BC18, LMNA, B3GNT5, ZNF669, RHEBL1, JUND, SGK1, PGF, SNTA1, SOWAHD, G0S2, DYRK3, SVIL, NEU1, CSF2, COXFA4L3, RARG, PGAM5, HMGCS1, BAG3, GNA15, BTG2, HSPE1, IL4I1, ADAM9, LDLR, PHYH, MRPL18, DYNLL1, TAF7, SLC35E4, SNTB1, CYSLTR2, H2AC6, PPP1R15A, TAMALIN, GPATCH3, SERPINH1, KCTD11, LGALS1, EAF1, GOLM1, ANKRD37, MORC4, EIF4A3, TMEM65, DEPDC7, TXNDC16, DNAJB4, ZNF821, UPP1, ID2, HSPB1, FKBP4, RBM15, GPR34, MYADM, FSCN1, AP4B1, SAP30, MID1IP1, MTERF2, ARG2, RNF122, ADRB2, CASS4, HIC1, HSP90AA1, TNFSF14, STX3, CHRNA5, DNAJB6, TUBA1C, RAB27B, CAPG, BORCS6, TSPYL4, IER3, CDKN1C, CDC42EP3, MLLT11, TRIM26, ITGA5, HSD17B7, DRC2, PPP1R3B, KLF4, USP35, GCSAM, MYC, NFKBIE, TIFA, RBKS, HOPX, ALOXE3, TSEN34, NLRP3, KLHL25, EGR2, H2BC11, THEMIS, CKS2, HSPA8, APOBEC3H, STARD5, NOCT, EPHA1, UBE2S, PTP4A1, MYO1D, EXOSC4, PHF6, LRP12, DCBLD1, RLN1, KLF5, EPG5, SPTY2D1, NKRF, EPS8, RND1, CD244, SPRY2, PER3, VEGFA, NAF1, SQSTM1, HSPA2, GPR18, PROK2, POMZP3, RELT, IFIT2, OPN3, IRGM, USPL1, DUSP1, FAM13A, TMEM200A, NBL1, XCL1, NAA16, PHLDA2, RGS3, EIF1AD, YES1, MYLIP, PNP, LTC4S, KLF6, CACYBP, FOSL1, ARC, ERN1, FBXO30, FOXO4, NSG1, LMAN2L, GADD45G, TRIM47, RIGI, ATF7IP2, ITGA1, TNFRSF10D, SYNGR1, ADGRF3, SLC25A25, CASP10, SERTAD2, CYP4F22, ZNF10, SOD2, GPN1, TMEM217, TNF, CDADC1, GLA, EEPD1, CCT4, EMP1, H2BC21, STBD1, UGDH, THBS1, SLFN12L, H2AX, TRIB1, GPR35, ETV3, PHLDB2, PLK3, NAB2, USP53, DNAJA1, CYB561, ELOVL4, C4orf46, QPCT, NUAK2, BCAS2, DHRS3, JUN, SCD, DUSP6, HIP1, STIP1, EIF4A2, EIF5, ATP10D, HSPA6, CEBPD, CCDC184, E2F7, F2RL1, OSM, EGR1, CLK1, SLF1, GMNN, LONRF3, MAP1A, ULBP1, ZNG1E, TMIGD2, WEE1, DBP, PARD6B, ZNF296, FEM1C, ANKRD33B, RFX2, ING2, FOXJ1, PLCB1, RASD1, EGR3, PPARG, CPEB4, PGLYRP2, CRIP1, BAMBI, IER5L, CDKN1A, BAG2, MICB, NKD1, SOD1, RORC, SH3BP5, PPID, BEND4, DCLRE1B, NUDC, TAGAP, TSC22D1, CHD7, KCNA3, DNAJA4, GPHRA, NABP1, LAIR1, IL23A, XBP1, C2CD4D, PLK2, DEDD2, RHOB, NR4A1, BCL10, GPR25, CHAC1, H2BC5, FBXL14, ATF3, DSE, YWHAG, KLF2, AHR, JMJD6, RASL11A, KANTR, KBTBD8, MORF4L2, TAF1A, ZNF683, TNFSF9, MLF1, CDKN2C, CCDC121, ZNF844, RAB3A, TMEM97, PLIN2, CD69, ABHD11, TBX21, CKB, BRSK1, GBP3, ULBP2, SPEF2, VCL, UBB, EAF2, HSPH1, MOB3A, CENPV, SERTAD1, MATCAP2, HSPD1, GADD45B, PTGER2, ADM, MPV17L2, MUC12, SNAI1, ID3, HSPA5, TUBB2A, MAFF, CFH, ADARB2, ZNF701, TCP1, CDKN2B, HSPA1B, ENGASE, DUSP8, CIART, KLF10, CSF1, PRKD2, CPNE7, SERPINE1, CITED4, H2AC25, CCT2, STOM, KRT18, SIK1, HMOX1, MBNL2, CD70, SH2B3, CLEC2B, GPRASP1, ARL4D, FAM3C, DSEL, NUDT4, CFL2, DNTTIP2, NUFIP2, NUDT9, MLKL, TNFRSF12A, MAP2K6, HYPK, CLU, BEX5, CD200R1, BBC3, C17orf67, BPGM, STK17A, KISS1R, RASGEF1B, ABCB1, MEX3B, IL2, TIAM2, VASN, NAP1L2, HVCN1, ARRDC3, TRA2B, EDARADD, DNAJB1, DDIT3, TMEM71, BTBD9, CA2, ATP1B1, GIMAP8, PTPRCAP, PANK1, CISH, ID1, TSPYL2, AZIN1, IRAK2, ABCD2, DLX2, AHSA1, FOS, HBEGF, CTSL, EGR4, PPFIBP1, CD40LG, ABTB2, IFNG, GZF1, ACTL10, IL17A, GPHRB

Column: mmc3.xlsx-1_Tumor_-_Cluster_Markers-Unnamed_66
Genes (1202): ASB2, ARHGEF19, TGFBR3L, OASL, RAB24, CD8B, SYNGR2, RAP2A, ARPC2, SRP9, PACSIN2, RNF187, NAT14, NDUFA12, NIPSNAP3A, PRDM5, STAMBP, ZEB2, MYO1E, CLIC1, KLRC2, DTX3L, PLSCR1, GYG1, DGUOK, CLIP3, DLG3, PRDX6, BOLA2B, SLC27A2, CDK5, OGG1, ADGRE5, ASPSCR1, PMEPA1, OTOF, CTSA, MAP1S, PTPRJ, HLA-DMB, IFIT5, CHAF1B, SMIM10, SLC39A14, ZNF79, CDK2, BLOC1S1, PGBD1, ITPK1, DUSP5, TIMD4, PREP, ZYX, KCTD9, ARPC4, ZMAT5, CARD19, SPATA20, SETBP1, SBK1, CCR1, APOBEC3C, PEX14, HLA-DPB1, DPF3, GK5, SYTL2, LDLRAD4, FSD1, PCBD1, KIAA1671, MFSD6, MCM2, CXCL10, GBP5, CD68, UGT8, SNAP47, OAS1, LY6E, SLC33A1, ACADM, ZBTB17, AKIRIN2, ACSL4, PAQR6, JMJD4, DCAF12, GIT1, TBCD, STX10, TRIM25, MAPK11, EDARADD, ABHD6, COMMD8, SLC25A46, HEXIM2, FIBP, OAS2, GPR34, SCARB1, IL9R, WDR41, MFGE8, SLC43A1, OTUB2, CDYL2, GGCT, ARHGAP9, ITGAX, NDUFB8, CD27, SPRY1, HLTF, ST3GAL5, TRIM21, TFDP1, COMT, TMIGD2, ACSL1, FAIM2, TRPM2, ABI3, BIVM, CD2BP2, ADGRG5, ITGB1, NUDT8, CD9, KIR2DL3, PARVG, AIF1, ENG, HMOX1, SHC4, SEL1L3, CIITA, CD63, LYN, IRF4, PDCD1, L3HYPDH, HAGHL, TRAFD1, TSEN15, SH3BP1, MYL6B, CPD, SLC25A30, IFNG, MAPK12, PTGIS, USB1, LYZ, ZNF22, TBC1D20, CARD11, PYCARD, LAT2, ZSCAN29, RIN3, CD160, COG8, SLC16A11, IFIT1, CUEDC2, ARPC1A, SHISA5, SH3BP2, ST6GALNAC4, ITGB1BP1, ARID3A, SFXN2, DPP3, CLSTN3, MAP3K6, ZNF496, CREBZF, ITGAE, ARSB, MBD2, QPCT, CSGALNACT1, F2R, PLEKHO2, APOBR, PGAM1, APOC2, TIAM2, TBL1X, CIMIP2B, GZMH, DOCK5, PLAAT4, ACTN4, CASP3, THAP3, POLR2G, EXOSC9, LSM2, PTPN4, RITA1, LPAR5, GSTM4, CDK2AP2, SLC31A1, CEBPD, CYTH4, WARS1, NDUFS6, IRF8, TMEM140, GGA2, SFXN4, E2F1, EEIG2, HDAC8, EGR2, CCDC102A, TTYH3, DYNC2I2, MVB12B, CHN2, JAK2, SKA2, LGR4, NDFIP2, PTMS, CAPG, LGALS9, NKG7, IL18RAP, ITPRIPL2, PCED1B, MMD, INPPL1, TNFSF9, USP18, PSMA1, R3HDM1, IFI27L2, NLRX1, GCNT1, EIF2AK2, CPNE2, PLPP1, RGS3, BTN2A2, RFX7, GET3, CAMK1, C8orf76, BCL2L11, RAB3GAP1, RAB1B, DIXDC1, VAMP5, ACOT7, PDE4D, OTUD4, CEP15, PLS3, MRPL12, HES6, P2RY1, CLN6, FUT7, CCR5, KRT86, ALOX5AP, CRACR2B, PPP1CA, NPW, VCAM1, HLA-DPA1, SPATA6L, FASLG, IL2RB, TTC16, GLRX2, POMP, MTSS1, CASP7, ITGA1, ARID3B, COA8, LAMTOR5, CNPY2, KLRK1, IRAG2, PREX1, ST3GAL4, GNGT2, TOX, GNG5, CLEC12A, MT1E, ITGA2, RAB13, ISOC2, CRTAM, TYMP, PHEX, ID2, PHTF1, FBXO7, PPT2, DENND1B, GDAP1, GEM, EZH2, BCAS4, HLA-DRB5, AOPEP, ANKS1B, PARL, OXCT2, GAL3ST2, NEBL, RMND5A, CERS6, SLAMF8, CCRL2, RBM42, ZBTB32, CST7, MCM3, FCER1G, B4GALT5, APOC1, GNLY, APOBEC3H, TMEM179B, PCGF3, PRR5L, PSMA2, C17orf58, FKBP1A, PLEKHA2, CDC7, NDUFA11, IFNLR1, TIMM8B, CLNK, FDFT1, RXRA, CD74, TIGIT, RANBP1, JAML, DTX2, RYR2, PFDN4, GALNT11, BACC1, RCC2, LRRC28, UBE2W, CD3D, SNX10, DDAH2, IFITM3, DBN1, ITM2C, ADAM19, ATP6V0A2, SUPT3H, NAT1, UCK2, CKLF, MT1X, DNMT3A, GOLM1, CD86, NUDT19, TRIM69, RDH10, RASA4, IFI27L1, TMEM53, DUSP10, MRGBP, MVD, IL2RG, SYNGR3, GPR25, DMTN, C1QC, ARHGAP21, SPAG7, RUMY1, MAMLD1, HSH2D, TMEM44, NACC1, DCTPP1, C1QA, AKAP5, SEC11A, SLC2A8, PDE7B, STARD4, KIR2DL4, KLRD1, SEC14L1, EVL, FABP5, HDLBP, DFFA, PPP5C, GAS7, TCP11L1, LGALS3, HVCN1, WDR1, GPD2, PYHIN1, B3GNT2, ACP5, CSF1, SYTL3, CD200R1, HLA-DQA2, BBS7, PPID, PMP22, POGLUT2, BAK1, HOXB4, PIK3AP1, PSMB9, MEF2A, ROGDI, SIRPG, ANKRD28, GALM, LSP1, SERPINB1, SLC2A6, TFEB, NUDT5, REEP5, SH2D1B, MED20, NMI, UBASH3B, SLC43A3, IFI30, TAP1, HACD4, AK4, MEF2D, DUS2, AGAP3, TTC24, MPST, MRPS12, COMMD3, PPP1R16B, LAYN, TMEM176B, TET3, IFI16, THYN1, SRGAP3, SYT11, SNRNP27, IL21R, DGKH, KRT81, MESP1, SPAG6, FANCA, CEND1, CAPN12, EXOSC4, GLMN, FAM3C, FBXO44, D2HGDH, TPST2, CSTF1, ADAT3, NAALADL1, FGD2, CD109, PLAGL1, PRKD3, TMEM121, PELO, PLPP6, TSPAN17, HLA-DQB1, MTMR8, IFITM2, PTPN22, CBLB, SUMO2, PON3, AMIGO2, GABARAPL1, TMED1, TNIP3, DUSP4, SRI, MYL5, ANKDD1A, LYST, IDH1, CMIP, DCLRE1A, TET2, TRAK1, NAB1, MAN1C1, CD96, RALY, CORO1C, AP2S1, PRKAR1B, SAMD9L, PGK1, AFAP1L2, BANF1, DHX58, RGS2, COXFA4L3, EPS8L2, SNX9, ZBTB1, MT3, MXRA7, RTP4, MRPL28, VPS25, NHS, BRCA1, C9, NBL1, HMBS, IFI44, CDKL1, MYO7A, TFPT, SLC25A35, ARL2, NDUFA9, MAST4, FAM53B, MPG, C11orf21, SOX4, HTRA1, GZMB, GLDC, TM7SF2, ZMIZ1, APOBEC3F, CARS1, TOMM5, SMC4, GFOD1, NTRK1, C1D, TMED7, ZNF282, CHST10, TOMM40L, BST2, ASB1, PAG1, GPR171, NDUFB3, GAB3, KLF7, RFC2, NSMF, CD70, IRF9, AZIN2, KLRC4, CD38, RFC4, NPDC1, APOBEC3D, AGFG1, ARF5, DCPS, SARDH, CTNNBIP1, GBP2, WIPF3, PRF1, ATP1A3, USP11, ZSCAN9, SEMA4A, ARL3, PPP2R2B, KLRC3, NFATC3, POLR1A, TESK1, NLRP2, QSOX1, SLC35B1, TIMELESS, TPI1, NAA40, INPP5F, NCR1, IFI35, AHI1, ATP7A, XAF1, KIF21A, NIPAL4, BEND4, ANKRD35, STYK1, TATDN2, UBFD1, RNASE1, MTMR2, TLN1, TSPO, ATP8A1, RUNX3, MPDU1, RBMS2, SPRY2, HLA-DQB2, PMF1, PARD6G, ADAM8, ETNK1, TBC1D10B, ZNF672, DENND10, SLFN13, HLA-DRB1, TNFSF10, CXCL13, HERC6, MSC, NELL2, JOSD2, MYO5B, COTL1, PLCXD2, NDUFA7, FGGY, COQ9, NTHL1, WDSUB1, MAD2L2, SCUBE1, TSC22D1, WDR83, MSH2, HSBP1, EVC2, OAS3, UBE2F, TUBB3, CXCR6, MACIR, PARP9, EIF4EBP1, REEP2, LIMK1, VSIG10L, SEMA7A, TBC1D7, RCAN1, PM20D2, ANXA5, SAMD9, HEG1, PSMB8, IFI44L, ZNRF1, TIMMDC1, ZBED2, RALGDS, ZBP1, NFIL3, SGPL1, ZDHHC24, IFI27, PRDX3, CRACDL, CTLA4, GFI1, BCAT1, TBK1, MSN, CPNE7, PON2, PTPN11, CLIC3, MX1, RHBDF2, SP100, SLX4, BARX2, PSME2, SLC4A2, PRDX5, TADA3, GSTP1, GALK1, SSH3, NHLRC3, ATP10A, PLOD1, PGM1, SLC68A1, KRAS, SNX4, ASPH, ABL1, PPP1R12A, LILRB1, EIF4E2, ADCY3, ABCD2, KLHDC7B, ERMP1, CARNS1, CDC123, CDKN2B, FKBP1C, GCSH, GZMA, C1QB, GSTO1, TPCN2, CDC45, PTPRN2, CCDC152, NR5A2, LAG3, LRSAM1, ATL1, CLEC2D, TSNAX, SLC12A9, UAP1L1, REG4, CXXC5, STRBP, AP1S1, SPAG1, LRRC34, CD244, FUT8, CD7, XXYLT1, SCAMP2, MPHOSPH9, DAB2IP, ECI2, DBI, SERPINA1, KCNK12, ARHGEF12, INAFM1, FKBP1B, FNDC3B, DOT1L, HECTD2, KCTD18, ABCB1, PDGFRB, MCM6, SCLY, EPSTI1, VDR, MEMO1, HELZ2, COX5A, FANCG, TSEN54, PDIA6, CXCL9, HCFC1R1, UBE2V1, TST, REC8, DRAXIN, KHDC1, PORCN, PRR14, ADAM28, GNG10, SLC27A3, SCPEP1, AMZ1, ABHD14A, ADAMTS6, TERF1, PARP14, PAOX, GPR65, PDLIM4, CAMKK2, GPR18, FBXO2, GAPDH, LAP3, SLC75A1, PPP1R14B, MT2A, PPM1M, RGS13, CRIM1, DDX60, DCUN1D5, PHGDH, BARD1, PSMD4, PBDC1, ENDOD1, GPR68, TRIM34, ADGRG1, MT1F, ABTB2, PDGFA, PTPRA, NDUFS8, PITPNM2, TESC, SDF2L1, HPGD, CDCA7, IFT25, IDH2, BMP1, POMC, GPR137B, BANP, CISD1, SPATS2L, PDE3B, LPCAT4, AGRN, TMEM14C, CDC14B, RBX1, LRRN3, PHLDA1, ADGRE2, KIFC3, METRNL, SSH1, CERS5, TNFRSF9, CHPF, AGMAT, WDHD1, HMGN3, RBCK1, RNASEK, DUSP23, YPEL1, LANCL2, SLA, RHOA, MTHFD1, ZC3H12C, DZIP3, AFAP1, SLC26A6, SRRT, PDLIM7, ITGB7, THEMIS, HLA-DMA, CD8A, MCM5, IGF2R, CMPK2, GOLIM4, MUL1, SP140, ETV1, MTURN, KCTD17, MCM4, AGO2, NUDT22, CCND2, MCTP2, PSMB2, HERC5, ENTPD1, JAKMIP1, FAIM, MLLT11, ATOSB, CD3G, ADAP1, ACOT4, RFTN1, HCST, SFXN5, GINS2, CEP41, TRAF5, SYNC, NOTCH1, BUB3, CASS4, JMJD6, ATXN1, RBPJ, MAP4K1, AKR1B1, PRDM1, TRIP6, PVR, WSB2, NDUFA13, KLHL2, TK1, HAPLN3, GPA33, CTSD, TRIB3, ITGAD, WDR83OS, SURF4, MAP4K3, BMPR1A, MRPL36, RHOB, SGMS1, RAB4B, PIF1, MAP2K2, VKORC1, SLF1, FBXL6, CTSW, ABCA2, BYSL, GALNT2, MGLL, PIP5K1B, TRIM59, FLT1, STYXL1, C12orf75, LMCD1, KIF5C, MIER3, LGALS1, IFI6, SCCPDH, CCDC69, ZCRB1, SERPINB9, CD151, SMIM43, SLC50A1, TP73, BMPR2, DGKZ, PSENEN, PSMB10, CDCA7L, HLA-DOA, CTSC, EVA1B, CDYL, MTHFD2, RABAC1, SLC25A15, BTNL8, SLC27A1, IKZF3, ISG15, TSPAN13, CD82, PKM, NAP1L4, SOX5, SQLE, PARK7, TXLNA, EARS2, RASAL3, GBP3, THAP8, GBP1, PAM, UBE2L6, STARD3NL, LASP1, SERP2, GNB4, MSRB1, BCKDK, CDT1, ATP10D, VNN2, INTS7, GGA1, ST6GALNAC3, KLRC1, MS4A6A, CTNNA1, RUNX2, GTF3C1, FECH, ARNT, TRAPPC1, ARSG, TAP2, CD226, POLR1E, SH3BGRL3, SCD5, PSMA4, TANK, SARNP, PTPRK, SH2D2A, HENMT1, THUMPD2, ACAA2, SPEF2, HLA-DRA, YARS1, SEPTIN7, ELOVL6, TYMS, SH3BGRL2, SPP1, APOL1, PLTP, SLC30A4, UBE2E3, CHEK1, CLEC2B, RCN1, EXTL3, COPRS, IFITM10, PRRG4, CLN3, TNFSF4, LITAF, ADORA2A, PLAAT2, GBP4, NCS1, CD101, G6PC3, CALCOCO2, IFIT3, SLC7A5, SIRT2, IGFLR1, FARSA, CCDC146, ATP11A, MOB1A, DRAP1, GALNT1, CHN1, KCNK5, NME7, NDUFC2, SLA2, SFMBT2, CHST12, S100PBP, BUB1, SLC1A4, VPS16, CDKN2A, RFX5, HEATR5A, BMF, ASXL2, TTC38, SUB1, TWF2, SLC16A8, AZI2, AIFM2, PRDM10, EIF6, ATP8B4, HOPX, SLC38A5, STOML2, ASMT, KDM4A, TMEM106C, LANCL3, MCM7, RAPGEF1, HM13, TMX1, RGS9, DDI2, NT5C, MIF4GD, RGS1, CCL2, RAB38, RSAD2, OSM, BMERB1, CHRNB1, KDELR3, CD248, PCTP, ZNF668, RASGEF1A, APOBEC3G, P2RY11, PTPN6, L1CAM, FBXO6, FCHO1, PLAAT3, SLX9, HLA-DQA1, FHL3, OTULIN, BMP2K, TNS3, RALA, ARMC7, BHLHE40, CXCL2, SAMSN1, IRF2, VPS37B, MNAT1, CYRIA, SIPA1L1, COMMD7, MZB1, CD72, KGD4, MAN1A1, C3orf38, NABP2, NAMPT, COPZ1, PAQR4, KIF7, E2F6, KIR3DL2, TIPIN, CLSPN, INPP1, CLIC5, BUB1B, ZNF80, PSMA5, PPCDC, MIEN1, CCDC28B, G6PD, BIN1, GNPTAB, ZNF683, RAB27A, CHMP5, SLC6A3, SLAMF7, RASD1, APOE, SLFN12, NME1, TM6SF1, AUH, ARMCX6, DAPK2, IRF7, TIMM17B, FANCL, CARD16, DYNLT2B, HAVCR2, PSTPIP1, DENND6B, SMARCAD1, MSMO1, HPS3, CSNK2B, FBXO10, KIAA0930, RAD51D
